Paper: PMC12459555
Gene lists read by software from the paper's tables and supplementary files (Rummagene). Names were converted to human gene symbols, whatever the organism studied; row order is not kept.

Column: medi-104-e44660-s001.xlsx-Sheet2-Unnamed_3; medi-104-e44660-s001.xlsx-Sheet3-Unnamed_3; medi-104-e44660-s001.xlsx-Sheet4-Unnamed_3
Genes (10): GBP1 ENPP5 MMAB MGAT4B COLGALT1 SAA1 FCN2 CACNA2D3 ERAP2 CPOX
